Paper: PMC13581730
Source: Rummagene, which extracts columns of genes from supplementary tables. Genes are given as human symbols even where the study used another organism, and not in the table's order.

Column: v1.xml-Table_2-exposure; v1.xml-Table_3-exposure; v1.xml-Table_4-exposure; v1.xml-Table_5-exposure; v1.xml-Table_10-exposure; and 2 more
Genes (13): ZNF318, CAPG, PSMC3IP, IL12RB1, CD5, C1QA, DGKQ, ANKK1, SPCS2, ABCA3, BLM, DLG2, AKIP1

Column: v1.xml-Table_11-exposure
Genes (5): IL12RB1, BLM, DGKQ, ANKK1, ABCA3

Column: v1.xml-Table_15-Gene_locus
Genes (7): HCN4, KCNH2, GJA5, CACNA1C, SCN5A, RYR2, KCNQ1

Column: Datasheet7.csv--gene
Genes (179): CDKN2B, AP1S1, CAMK2B, KIF22, CXCL3, EPHB2, BDKRB1, PTGFR, CAMK4, TNNT3, ACSL1, RHOU, PLCE1, TIE1, RGS19, ITGAM, RRM1, PENK, RGS10, CDC25C, DGAT2, ALB, BAZ1B, NT5C1A, SLC6A11, RPS8, ATP1A3, SLC1A2, AK5, RPA3, AGL, ACER2, SGPP1, ADCY9, MALT1, NOS3, TOP2A, CAV1, FUT9, FABP4, PDE4A, PHKG1, LSM5, INMT, MPP4, SH2D1A, CALR, RPL12, ACADVL, PFN1, DNER, PLAT, MIF, IRS1, RAP1GAP2, EHHADH, OGN, DPF1, CCNA2, P2RY12, PHKA1, FABP5, GALK1, PYGM, EGFR, IL1B, ABCB1, RPL27, PICK1, PTGS2, DNAJC6, FAAH, ICAM1, PLCB1, LCP2, UTS2, ADRA1A, HEXA, DGKQ, RANBP1, PTAFR, MTHFS, ACACB, FOS, RPL3L, C5AR1, ALDH9A1, ADORA2B, KLRB1, SORBS1, ADA, VIPR1, ENTPD7, GNAI2, RHOQ, ATP6V1F, RASGRF1, KIFC3, ANPEP, OPHN1, APP, NT5M, HP, BMX, PLA2G4A, AP2S1, ABCC8, EEF1E1, PDE1B, FST, BDKRB2, ENO1, GIPR, CD4, DLG2, ACSS1, P2RY14, NAGLU, CTH, NTS, MMAA, ACADM, ZMYM6, CACNG8, PAOX, KIF2C, PTGIR, NAT1, SPTBN4, SLC40A1, LCK, BMPR1A, S100A6, DOT1L, SERPINE1, IVD, ARF5, PDCD1, MLXIPL, EPHB4, AGT, TRPV1, ACVR2B, PEMT, PFAS, C3AR1, UCK2, AXL, TYRO3, MAGOH, YWHAZ, ITGB2, HEMK1, CPD, PYGL, FGR, OPRD1, NAAA, TADA1, GLRA1, PDGFB, STEAP3, ABAT, SRM, PDGFRA, E2F2, SLC38A1, ATP6V0C, RAF1, GGH, CDC7, CXCR2, VEGFA, VDR, S100A9, TYR, IDI1, LHPP, JAK3

Column: Datasheet10.csv--x
Genes (879): GRIN3A, FABP5, PTPN1, IGSF10, SMPD4, VSTM4, SDF2L1, CD302, FRY, PLXDC2, ZNF445, CLIC1, TBC1D10C, LRRN1, ROBO1, IFITM3, GJB6, PTGES3, BRK1, ITM2C, TRPV1, DUSP11, PFAS, CDYL2, PRUNE2, ANXA4, CPEB3, SH2D4A, PPTC7, C1orf226, MOXD1, TRIP11, PDGFRA, DZIP1L, TIFA, EPHB2, FZD1, MASTL, SLC44A3, GMFG, SLC38A11, ZNF276, FKBP5, SFXN5, SH3BP1, CYBA, PRPF40B, ACADVL, DBN1, TUBA8, FBXO41, PLCE1, ADORA2B, TMEM158, APOLD1, SFXN4, MYL11, CYFIP2, BARD1, NEURL4, SH3RF3, SRGAP3, LRCH3, ARHGEF37, ORAI1, TMEM253, BLNK, ATG9A, KIF13A, PTGIR, CLEC3B, STT3A, IL1B, FXYD5, RPL27, B3GAT1, TADA1, CRYM, TMEM106A, MAN2A1, ACY1, CCNA2, XYLT1, RIC3, PPP1R14B, C5AR1, AAK1, PLVAP, TECPR2, TAS1R3, YWHAZ, CPD, MFAP3L, LRRC25, MMAA, APCDD1, SPICE1, RAPGEF5, PRDM10, SACK1D, MCF2L, EHHADH, CENPP, MLXIP, MALT1, ABCA2, CLMP, RELT, TMED9, USP28, SLC52A3, BIN2, ANKHD1-EIF4EBP3, SEC31B, CD38, PILRA, KPNA2, ROPN1L, CHEK1, TBC1D9, NEIL3, CSF3R, PDE4DIP, PSMA5, MMP14, CAMK4, COXFA4L2, ILDR1, UTS2, SHE, SGPL1, KCNAB2, SACK1F, DYNC2LI1, S100A6, MIF, DOT1L, HLA-DMB, LFNG, ICAM1, FSCN1, TRAM2, IL34, GPATCH8, SF3B5, TNS3, PLCB1, LGR6, ZNF585A, FANCD2, TUBD1, RASSF5, REEP1, SGCE, HERC1, MAP3K13, HPS1, CD300LB, THBS2, CAMK2G, THBS1, LIMD2, MAPK8IP2, ANKRD33B, SUSD3, AKAP8, CDC7, PDGFB, C15orf40, SPTBN4, CAPG, RRM1, KCNJ10, NAB2, RPL13A, MAP1A, HMGB2, PYGL, ALDH9A1, ARID1A, RPA3, SPEG, VANGL2, JAK3, GPR55, TRIM17, KRTCAP2, IFI30, ADA, HERC2, AP1S1, PRDX1, SLTM, ADAM22, CACNB2, LSM5, DERA, ENTPD7, LCK, HSD17B8, CDCA2, ENDOD1, PCDHGA6, SPMIP6, RPS8, PTPN7, IL17D, CRISPLD2, SYT3, PCDH9, CEP85L, ARFRP1, B2M, FOSL2, PRR11, PILRB, ACER2, LYSMD4, PREX1, WFIKKN1, PEMT, UBR5, EPHB4, COPZ2, CCDC85A, VEGFA, VARS2, PGBD1, RHOU, RPS26, ANPEP, TNFRSF1B, TTC9, PAOX, SGMS2, SLC16A3, CYTIP, IER5L, SCAND1, THBS3, SH3BGRL3, RASGRF1, CDKN3, SAPCD2, SFRP2, SAFB2, TMEM45A, TBCK, EBPL, NOS3, CNNM2, C20orf96, METRNL, CCNL2, VIPR1, TMEM171, LIPA, ANKK1, SEC61B, SYNPO, C2CD5, IL1R2, RPS11, DLG2, BRWD1, TRPS1, NOTCH1, CREG2, KIFC2, PRR7, BCL3, GPR176, TAPT1, ITGB2, DLK2, ACTN1, RNF207, TRMT112, TTC12, KCNH2, KLHL3, OSTC, CFH, COL9A2, ESCO2, ANXA2, CCDC3, ZNF629, CRIP1, BCL11B, DPYSL3, GPX1, NT5M, PDIA4, VIT, TOM1L2, MAGOHB, GPX7, DNAI7, ALB, ATP6V0C, ADAMTS1, ADAM9, PLEKHG4, DNASE1L2, CDC42BPB, LRG1, NR1D1, SGK1, RASAL3, ZC3H12C, RILPL1, IVNS1ABP, RAF1, SLC4A4, PHKG1, VSIG2, MAP7, EML5, P2RY14, UXS1, PTGES, LRRFIP1, DNAJC28, SLC12A7, ELFN2, CHST14, KCNB1, VCAN, BLM, SCGB3A1, TYROBP, ITGAM, UBP1, ACADM, RNF123, RHOQ, IL12RB1, SYNC, SH2D4B, DAD1, PLGRKT, CTH, SLC2A1, ZFR2, PDE1B, AK5, FMOD, AQP1, LZTS1, SRM, HEBP2, RMND1, IL2RB, ARF5, CHST2, GRIN1, FCHO1, KIFC3, DISP2, SLC2A3, MMRN2, SH2D2A, ABRACL, TNFSF10, RAD54B, UHRF1, DGAT2, CENPF, FOXO6, SOX7, LCN2, PRTN3, FCGR1A, GPLD1, ZMAT3, ECT2L, ACTB, GSTCD, CERS6, LINGO4, MAPK8IP3, TMTC2, SPCS2, TUBB2B, SELL, LINGO3, SERPINH1, SH3RF2, CDK10, SBNO2, SLC24A3, PPIH, CCDC85B, SPEN, MFAP4, KIF22, MAU2, FAM89A, CD109, UNC93B1, PACSIN1, CLK4, TSPAN4, PKP3, B3GNT3, SULF2, DSC2, ZFAND4, ETV4, PTAFR, CARD9, CDK1, TBXT, KLRB1, CHD6, SVIL, PTGFR, MN1, IFT25, RARRES2, VASN, NME1, TYRO3, TOX, TMEM176A, MXRA8, MAGI2, MFSD2A, BTNL9, KRT5, RAP2B, PRCP, STEAP3, CMKLR1, ITGB1, P2RY12, AKAP7, KPTN, DPYSL4, ZNF692, CAV1, CD4, DQX1, GSE1, LRP1, ANKHD1, CACNG8, ANO5, USP54, NAA16, EGR3, RAB3C, ADCY9, CDC25C, PICK1, PPIP5K1, CA12, PLA2G4A, HEXA, SGPP1, LRRN2, CYTH1, LXN, SH3BP2, BCL2A1, ACSL1, UNC45B, TRAIP, IER3, PLEKHF1, ARRDC2, CXCL3, DEDD2, RAD51, ASF1B, LMO7, WNK2, FHAD1, SYNGR1, CORO1A, HMGXB3, TNIK, SLC29A3, DNAJC6, SNX7, RANBP1, MRPL52, HPGDS, RUNX2, TP53INP1, RPL12, LZTS2, GPRC5B, RBMS3, C22orf15, SDC3, SAP30, SFSWAP, ACACB, ALPK3, RGS3, LIMCH1, CXCR2, SNRPD1, ITIH2, TBX21, CAMTA2, INTS1, EEF1E1, ABCA6, SLC40A1, AKIP1, NIPSNAP3A, MAGOH, SNRK, OBSCN, PYGM, GDF11, RECQL4, TUBGCP6, FOCAD, PSD2, ZNF93, NECAB2, CNPY2, NKAPL, ABCG2, IRS1, KCNS1, CACNA1H, CNTNAP1, STAT1, OAS2, UST, DTL, GRAMD1B, MKI67, RAB11FIP1, YBX2, PLIN4, NAA40, SLC38A1, FMO4, ISM1, HSPB1, PFN1, MAD2L1, FZD2, HNRNPH3, EEPD1, COLEC12, TMEM245, MAN1A1, C3AR1, SSR2, KLRG1, GTF3C2, LAMA2, RGS10, VIM, IFIT3, VDR, ISG15, PIM3, PHF11, TJAP1, TXNDC5, SLFN12L, GNG10, A4GALT, SEC11A, SPINT1, SLC25A18, LBR, MGAT3, ZNF318, MMP8, FAM114A1, TIE1, TSHZ2, CYP4F12, TAF1C, RPL3L, MDK, CPQ, CTSH, DNPH1, TMEM176B, ZSWIM5, ANKRD24, GANC, LYZ, DAP, SORBS1, NMRAL1, KIF1B, CRLF1, ALOX12, GGH, SPC24, AXL, CYP27B1, SLC25A24, TMEM97, TACO1, SLA2, FHOD3, CDKN2B, MITF, KIF20A, RTN4RL2, CALR, IER3IP1, ADAP2, WSCD2, ABLIM2, DNAJB5, CCDC88B, AKAP5, RPS12, ROBO3, AGL, GNAI2, ECT2, PLOD2, ACSS1, XPO6, LRRC17, KNSTRN, CDK14, BAK1, R3HDM1, NAAA, NHP2, RPH3A, GP5, PDIA3, MIS18BP1, ZMYM6, RAMP1, CEP95, ZNF354C, MLLT6, ZNF672, WNT11, OTUD4, ERH, TNNT3, ZNF365, WDR59, SMG1, PDPR, PLTP, PLCG1, ABCC5, RIN1, CDC14B, MIEN1, CCNT2, LOX, SH2D3C, ENO1, CORO2A, SLC7A5, HEBP1, SERPINE1, RAPGEF3, RALGAPA1, MRC2, FBXL14, RAB11FIP4, KIF2C, TRIM9, HIF1A, ABCA3, ADAMTS2, PGCKA1, ARL4C, PTGS2, SIX5, ASPM, BRSK1, PNLDC1, AEBP1, PRC1, HEMK1, IDI1, EPS15L1, FMN1, PSRC1, ZNF169, BANF1, ZKSCAN3, BAZ1B, DOK3, SPC25, UCK2, RPN1, FAAH, IVD, TMTC4, ANGPTL4, SLC5A6, DNAH8, KRT79, ZNF12, SPARC, SLC35E4, NAT1, MYCT1, C1orf56, AP2S1, PER3, HSPA12B, ITGB8, APP, LUC7L, PSMC3IP, FBLN1, RAP1GAP2, DCUN1D2, SBK1, PFN4, TMEM132C, ADHFE1, HP, ELMOD3, MAGI3, PER2, STXBP2, PTPRN2, ST8SIA1, PEX5L, STARD3NL, SERPING1, DOCK3, INMT, SNPH, H3-3A, RAB32, ZNF775, USP48, EXD2, PDIA6, IKZF1, BMPR1A, S100A8, SLC25A27, GLDC, NOA1, HJURP, PRDM8, GPR152, GPSM2, GLB1, EAF2, COL1A1, RASGRP4, ANKRD26, LHPP, SDC4, EMB, KCNT1, TSC2, RBM38, PCDHGB6, MS4A6A, IQGAP3, PROCA1, KIFC1, FLCN, FGR, ATP1A3, SNCA, DLEU7, ACAD10, CELSR2, C1QA, ORAI2, ZMYM1, ECHDC3, PIK3R6, CD177, GDF15, PPIP5K2, DOK6, PDCD1, CRTAP, MAFG, TOP2A, SCUBE2, PREPL, ATP6V1F, FAM171B, RYR1, KLHL11, FOS, EFR3B, JPH4, IGFBP4, HPCAL4, NOL3, GIPR, SLC22A23, NAGLU, COL6A1, PLA2G4B, NUMB, MAMDC4, NBL1, DZANK1, LBH, DGKQ, PITPNM2, ACRBP, CCSAP, RBM20, GOLGA4, FTL, KIF13B, PDE4A, FZD5, GALK1, ZNF366, FLYWCH1, FST, DYNLT1, BNC2, LCP2, CTSZ, TMEM37, MTHFS, ARPP21, AIF1, H3-3B, BMAL1, RASL10A, BSN, IGFBP7, EFCAB5, TMEM44, CUZD1, CD5, SPSB2, BTAF1, HILPDA, E2F2, MYO18A, RGL2, PBK, ACVR2B, AMT, CYP4F2, RAB13, CATSPER2, PLAC8, MTHFD1L, KCNIP2, VPS13D, KLF10, MANF, LRRIQ3, MYO7B, FBXW5, ABCB1, SMPD3, EHBP1, NR3C2, YDJC, MGST1, PER1, ABAT, COA4, TCF19, TSPO, S100A9, PLAT, RGS19
